Paper: PMC8501630 (part 7 of 9)
Source: Rummagene, which extracts columns of genes from supplementary tables. Genes are given as human symbols even where the study used another organism, and not in the table's order.

Column: 12885_2021_8811_MOESM2_ESM.xlsx-recurrent-aberrations-ascat-fre-Unnamed_415
Caption: DNA copy number profiles with numerous recurrent alterations observed in almost all chromosomes (Fig. **2**)  Additional file 2. Recurrent aberrant regions and associated genes
Genes (11): KDM5B LCN6 LRRC70 MAGEB1 MGA NFE2L1 PRKCSH RAB33B SACM1L SYNJ2 ZFAT

Column: 12885_2021_8811_MOESM2_ESM.xlsx-recurrent-aberrations-ascat-fre-Unnamed_416
Caption: DNA copy number profiles with numerous recurrent alterations observed in almost all chromosomes (Fig. **2**)  Additional file 2. Recurrent aberrant regions and associated genes
Genes (10): KIAA0040 LCN8 LRRTM2 MAGEB10 NGFR PRR22 RAP1GDS1 SATB1 SYTL3 TRIL

Column: 12885_2021_8811_MOESM2_ESM.xlsx-recurrent-aberrations-ascat-fre-Unnamed_417
Caption: DNA copy number profiles with numerous recurrent alterations observed in almost all chromosomes (Fig. **2**)  Additional file 2. Recurrent aberrant regions and associated genes
Genes (12): KHDC4 LCN9 LSM11 MAGEB16 MKRN3 NKIRAS2 PRSS57 RAPGEF2 SCAP TBXT TRIM50 ZFHX4

Column: 12885_2021_8811_MOESM2_ESM.xlsx-recurrent-aberrations-ascat-fre-Unnamed_418
Caption: DNA copy number profiles with numerous recurrent alterations observed in almost all chromosomes (Fig. **2**)  Additional file 2. Recurrent aberrant regions and associated genes
Genes (11): LCNL1 LTC4S MAGEB17 MAP10 MNS1 NME1 PRTN3 RASGEF1B SCN10A TAAR1 ZFP41

Column: 12885_2021_8811_MOESM2_ESM.xlsx-recurrent-aberrations-ascat-fre-Unnamed_419
Caption: DNA copy number profiles with numerous recurrent alterations observed in almost all chromosomes (Fig. **2**)  Additional file 2. Recurrent aberrant regions and associated genes
Genes (12): KIAA1614 LDHA LYRM7 MAGEB18 MORF4L1 NME2 PSPN RASSF6 SCN11A TAAR2 TSPAN13 ZFPM2

Column: 12885_2021_8811_MOESM2_ESM.xlsx-recurrent-aberrations-ascat-fre-Unnamed_420
Caption: DNA copy number profiles with numerous recurrent alterations observed in almost all chromosomes (Fig. **2**)  Additional file 2. Recurrent aberrant regions and associated genes
Genes (10): LHX2 LYSMD3 MAGEB2 MPI NMT1 PTBP1 RBM46 SCN5A TTYH3 ZHX1

Column: 12885_2021_8811_MOESM2_ESM.xlsx-recurrent-aberrations-ascat-fre-Unnamed_421
Caption: DNA copy number profiles with numerous recurrent alterations observed in almost all chromosomes (Fig. **2**)  Additional file 2. Recurrent aberrant regions and associated genes
Genes (10): KIF14 LHX3 MAGEB3 MAML1 NOG PTGER1 RCHY1 SEC13 TAAR5 TWIST1

Column: 12885_2021_8811_MOESM2_ESM.xlsx-recurrent-aberrations-ascat-fre-Unnamed_422
Caption: DNA copy number profiles with numerous recurrent alterations observed in almost all chromosomes (Fig. **2**)  Additional file 2. Recurrent aberrant regions and associated genes
Genes (12): KIF21B LHX6 MAGEB4 MAN2A1 MRPL46 NOL11 POLR1F PTPRS SEC22C TAAR6 TRMT10A ZHX2

Column: 12885_2021_8811_MOESM2_ESM.xlsx-recurrent-aberrations-ascat-fre-Unnamed_423
Caption: DNA copy number profiles with numerous recurrent alterations observed in almost all chromosomes (Fig. **2**)  Additional file 2. Recurrent aberrant regions and associated genes
Genes (12): KIF26B LINGO2 MAGEB5 MAP1B MRPS11 NME8 NOTUM QTRT1 RNF150 SELENOK TAAR8 ZNF16

Column: 12885_2021_8811_MOESM2_ESM.xlsx-recurrent-aberrations-ascat-fre-Unnamed_424
Caption: DNA copy number profiles with numerous recurrent alterations observed in almost all chromosomes (Fig. **2**)  Additional file 2. Recurrent aberrant regions and associated genes
Genes (12): KIFAP3 LMX1B MAGEB6 MAP3K1 MTFMT NPB RAB11B RNF175 SEMA3B TAAR9 TYW1 ZNF250

Column: 12885_2021_8811_MOESM2_ESM.xlsx-recurrent-aberrations-ascat-fre-Unnamed_425
Caption: DNA copy number profiles with numerous recurrent alterations observed in almost all chromosomes (Fig. **2**)  Additional file 2. Recurrent aberrant regions and associated genes
Genes (11): KIRREL1 MAGEC1 MAPK9 MTHFS NPEPPS RAB3A RPL34 SEMA3F TAB2 TYW1B ZNF251

Column: 12885_2021_8811_MOESM2_ESM.xlsx-recurrent-aberrations-ascat-fre-Unnamed_426
Caption: DNA copy number profiles with numerous recurrent alterations observed in almost all chromosomes (Fig. **2**)  Additional file 2. Recurrent aberrant regions and associated genes
Genes (10): KISS1 MAGEC2 MARCHF3 MTMR10 NPLOC4 RAB3D RPS3A SEMA3G TAGAP UBE2D4

Column: 12885_2021_8811_MOESM2_ESM.xlsx-recurrent-aberrations-ascat-fre-Unnamed_427
Caption: DNA copy number profiles with numerous recurrent alterations observed in almost all chromosomes (Fig. **2**)  Additional file 2. Recurrent aberrant regions and associated genes
Genes (11): KLHDC8A MAGEC3 MARVELD2 MYEF2 NPTX1 RAB8A RRH SETD2 TBP UNCX ZNF34

Column: 12885_2021_8811_MOESM2_ESM.xlsx-recurrent-aberrations-ascat-fre-Unnamed_428
Caption: DNA copy number profiles with numerous recurrent alterations observed in almost all chromosomes (Fig. **2**)  Additional file 2. Recurrent aberrant regions and associated genes
Genes (11): KLHDC9 MAGED1 MAST4 MYO1E NSF RAD23A RUFY3 SETD5 TBPL1 UPK3B ZNF517

Column: 12885_2021_8811_MOESM2_ESM.xlsx-recurrent-aberrations-ascat-fre-Unnamed_429
Caption: DNA copy number profiles with numerous recurrent alterations observed in almost all chromosomes (Fig. **2**)  Additional file 2. Recurrent aberrant regions and associated genes
Genes (11): KLHL12 MAGED2 MAT2B MYO5A NT5C RANBP3 RWDD4 SETMAR TBX18 UPP1 ZNF572

Column: 12885_2021_8811_MOESM2_ESM.xlsx-recurrent-aberrations-ascat-fre-Unnamed_430
Caption: DNA copy number profiles with numerous recurrent alterations observed in almost all chromosomes (Fig. **2**)  Additional file 2. Recurrent aberrant regions and associated genes
Genes (11): KLHL20 MAGED4B MATR3 MYO5C NT5C3B RASAL3 RXFP1 SFMBT1 TCF21 URGCP ZNF623

Column: 12885_2021_8811_MOESM2_ESM.xlsx-recurrent-aberrations-ascat-fre-Unnamed_431
Caption: DNA copy number profiles with numerous recurrent alterations observed in almost all chromosomes (Fig. **2**)  Additional file 2. Recurrent aberrant regions and associated genes
Genes (11): KMO MAGEE1 MBLAC2 MYO9A NUP85 RAVER1 SAP30 SGO1 TCP1 USP42 ZNF696

Column: 12885_2021_8811_MOESM2_ESM.xlsx-recurrent-aberrations-ascat-fre-Unnamed_432
Caption: DNA copy number profiles with numerous recurrent alterations observed in almost all chromosomes (Fig. **2**)  Additional file 2. Recurrent aberrant regions and associated genes
Genes (10): ICE2 KPRP MAGEE2 MCC MSMO1 NXPH3 RAX2 SH3BP5 VKORC1L1 ZNF7

Column: 12885_2021_8811_MOESM2_ESM.xlsx-recurrent-aberrations-ascat-fre-Unnamed_433
Caption: DNA copy number profiles with numerous recurrent alterations observed in almost all chromosomes (Fig. **2**)  Additional file 2. Recurrent aberrant regions and associated genes
Genes (9): KRTCAP2 MAGEH1 MCCC2 OR4D1 RDH8 SCARB2 SHISA5 VOPP1 ZNF704

Column: 12885_2021_8811_MOESM2_ESM.xlsx-recurrent-aberrations-ascat-fre-Unnamed_434
Caption: DNA copy number profiles with numerous recurrent alterations observed in almost all chromosomes (Fig. **2**)  Additional file 2. Recurrent aberrant regions and associated genes
Genes (10): DYNLT2 LAD1 MAGIX MCTP1 OR4D2 REEP6 SCD5 SHQ1 VPS37D ZNF706

Column: 12885_2021_8811_MOESM2_ESM.xlsx-recurrent-aberrations-ascat-fre-Unnamed_435
Caption: DNA copy number profiles with numerous recurrent alterations observed in almost all chromosomes (Fig. **2**)  Additional file 2. Recurrent aberrant regions and associated genes
Genes (10): LAMB3 MAGT1 MED7 OSBPL7 RETN SCLT1 SLC22A13 TFB1M VPS41 ZNF707

Column: 12885_2021_8811_MOESM2_ESM.xlsx-recurrent-aberrations-ascat-fre-Unnamed_436
Caption: DNA copy number profiles with numerous recurrent alterations observed in almost all chromosomes (Fig. **2**)  Additional file 2. Recurrent aberrant regions and associated genes
Genes (10): LAMC1 MAMLD1 MEF2C NDN OTOP2 REXO1 SCOC SLC22A14 THBS2 VSTM2A

Column: 12885_2021_8811_MOESM2_ESM.xlsx-recurrent-aberrations-ascat-fre-Unnamed_437
Caption: DNA copy number profiles with numerous recurrent alterations observed in almost all chromosomes (Fig. **2**)  Additional file 2. Recurrent aberrant regions and associated genes
Genes (10): LAMC2 MAOA MEGF10 NSMCE3 OTOP3 RFX1 SCRG1 SLC25A20 THEMIS VWC2

Column: 12885_2021_8811_MOESM2_ESM.xlsx-recurrent-aberrations-ascat-fre-Unnamed_438
Caption: DNA copy number profiles with numerous recurrent alterations observed in almost all chromosomes (Fig. **2**)  Additional file 2. Recurrent aberrant regions and associated genes
Genes (10): LAMTOR2 MAOB MFAP3 NDUFAF1 P4HB RFX2 SDAD1 SLC25A26 TIAM2 VWDE

Column: 12885_2021_8811_MOESM2_ESM.xlsx-recurrent-aberrations-ascat-fre-Unnamed_439
Caption: DNA copy number profiles with numerous recurrent alterations observed in almost all chromosomes (Fig. **2**)  Additional file 2. Recurrent aberrant regions and associated genes
Genes (10): LAX1 MAP3K15 MGAT1 NEDD4 PCTP RCC1L RFXANK SEC24B SLC25A38 TMEM181

Column: 12885_2021_8811_MOESM2_ESM.xlsx-recurrent-aberrations-ascat-fre-Unnamed_440
Caption: DNA copy number profiles with numerous recurrent alterations observed in almost all chromosomes (Fig. **2**)  Additional file 2. Recurrent aberrant regions and associated genes
Genes (10): GALNT17 LBR MAP7D2 MIER3 NEIL1 PCYT2 RGL3 SEC24D SLC26A6 TMEM200A

Column: 12885_2021_8811_MOESM2_ESM.xlsx-recurrent-aberrations-ascat-fre-Unnamed_441
Caption: DNA copy number profiles with numerous recurrent alterations observed in almost all chromosomes (Fig. **2**)  Additional file 2. Recurrent aberrant regions and associated genes
Genes (10): BUD23 CDC50A LCE1A MAP7D3 MOCS2 NEO1 PDE6G RLN3 SEC31A SLC38A3

Column: 12885_2021_8811_MOESM2_ESM.xlsx-recurrent-aberrations-ascat-fre-Unnamed_442
Caption: DNA copy number profiles with numerous recurrent alterations observed in almost all chromosomes (Fig. **2**)  Additional file 2. Recurrent aberrant regions and associated genes
Genes (9): LCE1B MBNL3 METTL27 MRPL22 NGRN PDK2 RNASEH2A SLC4A7 TNFAIP3

Column: 12885_2021_8811_MOESM2_ESM.xlsx-recurrent-aberrations-ascat-fre-Unnamed_443
Caption: DNA copy number profiles with numerous recurrent alterations observed in almost all chromosomes (Fig. **2**)  Additional file 2. Recurrent aberrant regions and associated genes
Genes (10): LCE1C MBTPS2 MRPS27 NIPA1 PECAM1 RNF126 SETD7 SLC6A1 TMEM270 TPBG

Column: 12885_2021_8811_MOESM2_ESM.xlsx-recurrent-aberrations-ascat-fre-Unnamed_444
Caption: DNA copy number profiles with numerous recurrent alterations observed in almost all chromosomes (Fig. **2**)  Additional file 2. Recurrent aberrant regions and associated genes
Genes (10): KGD4 LCE1D NIPA2 PGS1 RPL18A SFRP2 SLC25A53 SLC6A11 TPD52L1 WIPF3

Column: 12885_2021_8811_MOESM2_ESM.xlsx-recurrent-aberrations-ascat-fre-Unnamed_445
Caption: DNA copy number profiles with numerous recurrent alterations observed in almost all chromosomes (Fig. **2**)  Additional file 2. Recurrent aberrant regions and associated genes
Genes (10): LCE1E MCF2 MSH3 NMB PHB1 RPL36 SGMS2 SLC6A20 TRAF3IP2 WIPI2

Column: 12885_2021_8811_MOESM2_ESM.xlsx-recurrent-aberrations-ascat-fre-Unnamed_446
Caption: DNA copy number profiles with numerous recurrent alterations observed in almost all chromosomes (Fig. **2**)  Additional file 2. Recurrent aberrant regions and associated genes
Genes (8): LCE2A MCTS1 MSX2 NOP10 PHOSPHO1 RPS15 SH3D19 SLC6A6

Column: 12885_2021_8811_MOESM2_ESM.xlsx-recurrent-aberrations-ascat-fre-Unnamed_447
Caption: DNA copy number profiles with numerous recurrent alterations observed in almost all chromosomes (Fig. **2**)  Additional file 2. Recurrent aberrant regions and associated genes
Genes (9): LCE2B MECP2 MTX3 NOX5 PITPNC1 RPS28 SH3RF1 SLMAP TRDN

Column: 12885_2021_8811_MOESM2_ESM.xlsx-recurrent-aberrations-ascat-fre-Unnamed_448
Caption: DNA copy number profiles with numerous recurrent alterations observed in almost all chromosomes (Fig. **2**)  Additional file 2. Recurrent aberrant regions and associated genes
Genes (9): LCE2C MED12 MXD3 NPTN PLCD3 RTBDN SHROOM3 SMARCC1 TRMT11

Column: 12885_2021_8811_MOESM2_ESM.xlsx-recurrent-aberrations-ascat-fre-Unnamed_449
Caption: DNA copy number profiles with numerous recurrent alterations observed in almost all chromosomes (Fig. **2**)  Additional file 2. Recurrent aberrant regions and associated genes
Genes (7): LCE2D MED14 MYOT NR2E3 PLEKHH3 S1PR2 SLC10A6

Column: 12885_2021_8811_MOESM2_ESM.xlsx-recurrent-aberrations-ascat-fre-Unnamed_450
Caption: DNA copy number profiles with numerous recurrent alterations observed in almost all chromosomes (Fig. **2**)  Additional file 2. Recurrent aberrant regions and associated genes
Genes (8): LCE3A MYOZ3 NR2F2 PLEKHM1 S1PR4 SLC10A7 SNRK TSPYL1

Column: 12885_2021_8811_MOESM2_ESM.xlsx-recurrent-aberrations-ascat-fre-Unnamed_451
Caption: DNA copy number profiles with numerous recurrent alterations observed in almost all chromosomes (Fig. **2**)  Additional file 2. Recurrent aberrant regions and associated genes
Genes (9): LCE3B MID1 MZB1 NRG4 PNPO S1PR5 SLC25A31 SNTN TSPYL4

Column: 12885_2021_8811_MOESM2_ESM.xlsx-recurrent-aberrations-ascat-fre-Unnamed_452
Caption: DNA copy number profiles with numerous recurrent alterations observed in almost all chromosomes (Fig. **2**)  Additional file 2. Recurrent aberrant regions and associated genes
Genes (9): LCE3C MID1IP1 N4BP3 NTRK3 POLG2 SAFB SLC25A4 SPATA12 TTK

Column: 12885_2021_8811_MOESM2_ESM.xlsx-recurrent-aberrations-ascat-fre-Unnamed_453
Caption: DNA copy number profiles with numerous recurrent alterations observed in almost all chromosomes (Fig. **2**)  Additional file 2. Recurrent aberrant regions and associated genes
Genes (10): LCE3D MID2 NAIP NUSAP1 PPM1D SAFB2 SLC39A8 SPCS1 TTLL2 YKT6

Column: 12885_2021_8811_MOESM2_ESM.xlsx-recurrent-aberrations-ascat-fre-Unnamed_454
Caption: DNA copy number profiles with numerous recurrent alterations observed in almost all chromosomes (Fig. **2**)  Additional file 2. Recurrent aberrant regions and associated genes
Genes (9): LCE3E MMGT1 OAZ2 PPM1E SAMD1 SLC4A4 SPINK8 TUBE1 YWHAG

Column: 12885_2021_8811_MOESM2_ESM.xlsx-recurrent-aberrations-ascat-fre-Unnamed_455
Caption: DNA copy number profiles with numerous recurrent alterations observed in almost all chromosomes (Fig. **2**)  Additional file 2. Recurrent aberrant regions and associated genes
Genes (9): LCE4A MORC4 OCA2 PPP1R9B SBNO2 SLC7A11 SRGAP3 TULP4 ZDHHC4

Column: 12885_2021_8811_MOESM2_ESM.xlsx-recurrent-aberrations-ascat-fre-Unnamed_456
Caption: DNA copy number profiles with numerous recurrent alterations observed in almost all chromosomes (Fig. **2**)  Additional file 2. Recurrent aberrant regions and associated genes
Genes (9): CIMAP1C LCE5A MORF4L2 NDFIP1 PPY SCAMP4 SS18L2 TXLNB ZFAND2A

Column: 12885_2021_8811_MOESM2_ESM.xlsx-recurrent-aberrations-ascat-fre-Unnamed_457
Caption: DNA copy number profiles with numerous recurrent alterations observed in almost all chromosomes (Fig. **2**)  Additional file 2. Recurrent aberrant regions and associated genes
Genes (10): LCE6A MOSPD1 NDST1 OIP5 PRAC1 SEMA6B SMAD1 STAB1 UBE3D ZMIZ2

Column: 12885_2021_8811_MOESM2_ESM.xlsx-recurrent-aberrations-ascat-fre-Unnamed_458
Caption: DNA copy number profiles with numerous recurrent alterations observed in almost all chromosomes (Fig. **2**)  Additional file 2. Recurrent aberrant regions and associated genes
Genes (10): LEFTY1 MOSPD2 NDUFA2 ONECUT1 PRCD SF3A2 SMARCA5 STAC UBE2J1 ZNF107

Column: 12885_2021_8811_MOESM2_ESM.xlsx-recurrent-aberrations-ascat-fre-Unnamed_459
Caption: DNA copy number profiles with numerous recurrent alterations observed in almost all chromosomes (Fig. **2**)  Additional file 2. Recurrent aberrant regions and associated genes
Genes (9): LEFTY2 MPP1 NDUFAF2 OR4F15 PRKAR1A SGTA SMARCAD1 ULBP1 ZNF117

Column: 12885_2021_8811_MOESM2_ESM.xlsx-recurrent-aberrations-ascat-fre-Unnamed_460
Caption: DNA copy number profiles with numerous recurrent alterations observed in almost all chromosomes (Fig. **2**)  Additional file 2. Recurrent aberrant regions and associated genes
Genes (9): LELP1 MSL3 NDUFS4 PRKCA SH2D3A SMR3A STT3B ULBP2 ZNF12

Column: 12885_2021_8811_MOESM2_ESM.xlsx-recurrent-aberrations-ascat-fre-Unnamed_461
Caption: DNA copy number profiles with numerous recurrent alterations observed in almost all chromosomes (Fig. **2**)  Additional file 2. Recurrent aberrant regions and associated genes
Genes (10): LEMD1 MSN NEURL1B OR4F6 PRPSAP1 SH3GL1 SMR3B SUCLG2 ULBP3 ZNF138

Column: 12885_2021_8811_MOESM2_ESM.xlsx-recurrent-aberrations-ascat-fre-Unnamed_462
Caption: DNA copy number profiles with numerous recurrent alterations observed in almost all chromosomes (Fig. **2**)  Additional file 2. Recurrent aberrant regions and associated genes
Genes (10): LENEP NEUROG1 PRR11 SHC2 SLC51B SNCA STK26 SUMF1 UNC93A ZNF273

Column: 12885_2021_8811_MOESM2_ESM.xlsx-recurrent-aberrations-ascat-fre-Unnamed_463
Caption: DNA copy number profiles with numerous recurrent alterations observed in almost all chromosomes (Fig. **2**)  Additional file 2. Recurrent aberrant regions and associated genes
Genes (9): LGALS8 MTCP1 NHP2 OTUD7A PRR15L SHD SUSD5 USP45 ZNF479

Column: 12885_2021_8811_MOESM2_ESM.xlsx-recurrent-aberrations-ascat-fre-Unnamed_464
Caption: DNA copy number profiles with numerous recurrent alterations observed in almost all chromosomes (Fig. **2**)  Additional file 2. Recurrent aberrant regions and associated genes
Genes (10): CMC4 LGR6 NIPAL4 PAK6 PSMC3IP SIN3B SNX25 SYN2 UST ZNF680

Column: 12885_2021_8811_MOESM2_ESM.xlsx-recurrent-aberrations-ascat-fre-Unnamed_465
Caption: DNA copy number profiles with numerous recurrent alterations observed in almost all chromosomes (Fig. **2**)  Additional file 2. Recurrent aberrant regions and associated genes
Genes (10): LHX4 MTM1 NKX2-5 PAQR5 PSMC5 SIRT6 SORBS2 SYNPR UTRN ZNF713

Column: 12885_2021_8811_MOESM2_ESM.xlsx-recurrent-aberrations-ascat-fre-Unnamed_466
Caption: DNA copy number profiles with numerous recurrent alterations observed in almost all chromosomes (Fig. **2**)  Additional file 2. Recurrent aberrant regions and associated genes
Genes (9): LHX9 MTMR1 NLN PSMD12 SLC1A6 SPARCL1 TADA3 VGLL2 ZNF727

Column: 12885_2021_8811_MOESM2_ESM.xlsx-recurrent-aberrations-ascat-fre-Unnamed_467
Caption: DNA copy number profiles with numerous recurrent alterations observed in almost all chromosomes (Fig. **2**)  Additional file 2. Recurrent aberrant regions and associated genes
Genes (9): LIN9 MTMR8 NME5 PSME3 SLC25A23 SPATA4 TATDN2 VIP ZNF735

Column: 12885_2021_8811_MOESM2_ESM.xlsx-recurrent-aberrations-ascat-fre-Unnamed_468
Caption: DNA copy number profiles with numerous recurrent alterations observed in almost all chromosomes (Fig. **2**)  Additional file 2. Recurrent aberrant regions and associated genes
Genes (9): AFG2A CAVIN1 LINGO4 NMUR2 PWWP3B SLC25A41 TBC1D5 VNN1 ZNF736

Column: 12885_2021_8811_MOESM2_ESM.xlsx-recurrent-aberrations-ascat-fre-Unnamed_469
Caption: DNA copy number profiles with numerous recurrent alterations observed in almost all chromosomes (Fig. **2**)  Additional file 2. Recurrent aberrant regions and associated genes
Genes (8): LIX1L MXRA5 NOP16 PTRH2 SLC25A42 SPCS3 TCTA VNN2

Column: 12885_2021_8811_MOESM2_ESM.xlsx-recurrent-aberrations-ascat-fre-Unnamed_470
Caption: DNA copy number profiles with numerous recurrent alterations observed in almost all chromosomes (Fig. **2**)  Additional file 2. Recurrent aberrant regions and associated genes
Genes (9): CRIPTO LMNA NAA10 NPM1 PARP16 PYCR1 SLC27A1 SPOCK3 ZNF853

Column: 12885_2021_8811_MOESM2_ESM.xlsx-recurrent-aberrations-ascat-fre-Unnamed_471
Caption: DNA copy number profiles with numerous recurrent alterations observed in almost all chromosomes (Fig. **2**)  Additional file 2. Recurrent aberrant regions and associated genes
Genes (8): LMOD1 NAP1L2 PARP6 PYY SLC35E1 SPP1 TEX264 VTA1

Column: 12885_2021_8811_MOESM2_ESM.xlsx-recurrent-aberrations-ascat-fre-Unnamed_472
Caption: DNA copy number profiles with numerous recurrent alterations observed in almost all chromosomes (Fig. **2**)  Additional file 2. Recurrent aberrant regions and associated genes
Genes (10): LMX1A NAP1L3 NR2F1 PATL2 QRICH2 SLC39A3 SPRY1 TGFBR2 WASF1 ZNF92

Column: 12885_2021_8811_MOESM2_ESM.xlsx-recurrent-aberrations-ascat-fre-Unnamed_473
Caption: DNA copy number profiles with numerous recurrent alterations observed in almost all chromosomes (Fig. **2**)  Additional file 2. Recurrent aberrant regions and associated genes
Genes (8): NR3C1 PCSK6 RAB37 SLC44A2 STAP1 TGM4 WDR27 ZNRF2

Column: 12885_2021_8811_MOESM2_ESM.xlsx-recurrent-aberrations-ascat-fre-Unnamed_474
Caption: DNA copy number profiles with numerous recurrent alterations observed in almost all chromosomes (Fig. **2**)  Additional file 2. Recurrent aberrant regions and associated genes
Genes (8): CCN6 NRG2 PDCD7 RAB40B SLC5A5 STATH THOC7 ZP3

Column: 12885_2021_8811_MOESM2_ESM.xlsx-recurrent-aberrations-ascat-fre-Unnamed_475
Caption: DNA copy number profiles with numerous recurrent alterations observed in almost all chromosomes (Fig. **2**)  Additional file 2. Recurrent aberrant regions and associated genes
Genes (8): NSA2 PDE8A RAB5C SMARCA4 STBD1 THRB WTAP ZPBP

Column: 12885_2021_8811_MOESM2_ESM.xlsx-recurrent-aberrations-ascat-fre-Unnamed_476
Caption: DNA copy number profiles with numerous recurrent alterations observed in almost all chromosomes (Fig. **2**)  Additional file 2. Recurrent aberrant regions and associated genes
Genes (6): NSD1 PDIA3 RAC3 SNAPC2 STOX2 THUMPD3

Column: 12885_2021_8811_MOESM2_ESM.xlsx-recurrent-aberrations-ascat-fre-Unnamed_477
Caption: DNA copy number profiles with numerous recurrent alterations observed in almost all chromosomes (Fig. **2**)  Additional file 2. Recurrent aberrant regions and associated genes
Genes (6): NUDCD2 PEAK1 RAD51C SPC24 SULT1B1 TIMP4

Column: 12885_2021_8811_MOESM2_ESM.xlsx-recurrent-aberrations-ascat-fre-Unnamed_478
Caption: DNA copy number profiles with numerous recurrent alterations observed in almost all chromosomes (Fig. **2**)  Additional file 2. Recurrent aberrant regions and associated genes
Genes (7): NDP NUDT12 PEX11A RAMP2 SPPL2B SULT1E1 TKT

Column: 12885_2021_8811_MOESM2_ESM.xlsx-recurrent-aberrations-ascat-fre-Unnamed_479
Caption: DNA copy number profiles with numerous recurrent alterations observed in almost all chromosomes (Fig. **2**)  Additional file 2. Recurrent aberrant regions and associated genes
Genes (7): NDUFA1 OCLN PGBD4 RBFOX3 SSBP4 SYNPO2 TLR9

Column: 12885_2021_8811_MOESM2_ESM.xlsx-recurrent-aberrations-ascat-fre-Unnamed_480
Caption: DNA copy number profiles with numerous recurrent alterations observed in almost all chromosomes (Fig. **2**)  Additional file 2. Recurrent aberrant regions and associated genes
Genes (7): NDUFB11 PGPEP1L RECQL5 STAP2 STIMATE TACR3 TENM2

Column: 12885_2021_8811_MOESM2_ESM.xlsx-recurrent-aberrations-ascat-fre-Unnamed_481
Caption: DNA copy number profiles with numerous recurrent alterations observed in almost all chromosomes (Fig. **2**)  Additional file 2. Recurrent aberrant regions and associated genes
Genes (7): BEX3 EMC3 OR2V2 PHGR1 RFNG STK11 TBC1D9

Column: 12885_2021_8811_MOESM2_ESM.xlsx-recurrent-aberrations-ascat-fre-Unnamed_482
Caption: DNA copy number profiles with numerous recurrent alterations observed in almost all chromosomes (Fig. **2**)  Additional file 2. Recurrent aberrant regions and associated genes
Genes (7): NHS OR2Y1 PIAS1 RGS9 STX10 TBCK TMEM115

Column: 12885_2021_8811_MOESM2_ESM.xlsx-recurrent-aberrations-ascat-fre-Unnamed_483
Caption: DNA copy number profiles with numerous recurrent alterations observed in almost all chromosomes (Fig. **2**)  Additional file 2. Recurrent aberrant regions and associated genes
Genes (7): NHSL2 OTP PIF1 RHBDF2 STXBP2 TDO2 TMEM158

Column: 12885_2021_8811_MOESM2_ESM.xlsx-recurrent-aberrations-ascat-fre-Unnamed_484
Caption: DNA copy number profiles with numerous recurrent alterations observed in almost all chromosomes (Fig. **2**)  Additional file 2. Recurrent aberrant regions and associated genes
Genes (7): NKAP P4HA2 PIGB RND2 SUGP1 TECRL TMEM40

Column: 12885_2021_8811_MOESM2_ESM.xlsx-recurrent-aberrations-ascat-fre-Unnamed_485
Caption: DNA copy number profiles with numerous recurrent alterations observed in almost all chromosomes (Fig. **2**)  Additional file 2. Recurrent aberrant regions and associated genes
Genes (6): PAIP2 PKM RNF157 SUGP2 TET2 TMEM42

Column: 12885_2021_8811_MOESM2_ESM.xlsx-recurrent-aberrations-ascat-fre-Unnamed_486
Caption: DNA copy number profiles with numerous recurrent alterations observed in almost all chromosomes (Fig. **2**)  Additional file 2. Recurrent aberrant regions and associated genes
Genes (7): NKRF PAM PLA2G4D RNF213 SYCE2 THAP6 TMEM43

Column: 12885_2021_8811_MOESM2_ESM.xlsx-recurrent-aberrations-ascat-fre-Unnamed_487
Caption: DNA copy number profiles with numerous recurrent alterations observed in almost all chromosomes (Fig. **2**)  Additional file 2. Recurrent aberrant regions and associated genes
Genes (7): NLGN3 PANK3 PLA2G4E RNF43 SYDE1 THAP9 TMEM89

Column: 12885_2021_8811_MOESM2_ESM.xlsx-recurrent-aberrations-ascat-fre-Unnamed_488
Caption: DNA copy number profiles with numerous recurrent alterations observed in almost all chromosomes (Fig. **2**)  Additional file 2. Recurrent aberrant regions and associated genes
Genes (7): NLGN4X PLA2G4F RNFT1 TBXA2R TENT2 TIFA TMF1

Column: 12885_2021_8811_MOESM2_ESM.xlsx-recurrent-aberrations-ascat-fre-Unnamed_489
Caption: DNA copy number profiles with numerous recurrent alterations observed in almost all chromosomes (Fig. **2**)  Additional file 2. Recurrent aberrant regions and associated genes
Genes (7): NONO PARP8 PLCB2 RPL27 TCF3 TIGD2 TMIE

Column: 12885_2021_8811_MOESM2_ESM.xlsx-recurrent-aberrations-ascat-fre-Unnamed_490
Caption: DNA copy number profiles with numerous recurrent alterations observed in almost all chromosomes (Fig. **2**)  Additional file 2. Recurrent aberrant regions and associated genes
Genes (6): BLOC1S6 NOX1 RPL38 TECR TIGD4 TMPPE

Column: 12885_2021_8811_MOESM2_ESM.xlsx-recurrent-aberrations-ascat-fre-Unnamed_491
Caption: DNA copy number profiles with numerous recurrent alterations observed in almost all chromosomes (Fig. **2**)  Additional file 2. Recurrent aberrant regions and associated genes
Genes (7): NR0B1 PCBD2 PLEKHO2 RPRML SPMAP2 TKTL2 TNNC1

Column: 12885_2021_8811_MOESM2_ESM.xlsx-recurrent-aberrations-ascat-fre-Unnamed_492
Caption: DNA copy number profiles with numerous recurrent alterations observed in almost all chromosomes (Fig. **2**)  Additional file 2. Recurrent aberrant regions and associated genes
Genes (7): NRK PCDH1 PLIN1 RPS6KB1 THOP1 TLL1 TOP2B

Column: 12885_2021_8811_MOESM2_ESM.xlsx-recurrent-aberrations-ascat-fre-Unnamed_493
Caption: DNA copy number profiles with numerous recurrent alterations observed in almost all chromosomes (Fig. **2**)  Additional file 2. Recurrent aberrant regions and associated genes
Genes (7): NSDHL PCDH12 PML RPTOR TICAM1 TLR2 ZBTB2

Column: 12885_2021_8811_MOESM2_ESM.xlsx-recurrent-aberrations-ascat-fre-Unnamed_494
Caption: DNA copy number profiles with numerous recurrent alterations observed in almost all chromosomes (Fig. **2**)  Additional file 2. Recurrent aberrant regions and associated genes
Genes (8): NUDT10 PCDHA1 POLG RSAD1 TIMM13 TLR3 TRAIP ZBTB24
